Paper: PMC7903433
Gene lists read by software from the paper's tables and supplementary files (Rummagene). Names were converted to human gene symbols, whatever the organism studied; row order is not kept.

Column: AJMB-13-15.nxml--Gene_symbol
Caption: The plausible biological function of each gene in relation to CAD is summarized in **table 4**  Plausible function of 38 prioritized candidate genes for CADFBN1APOEFGACST3APPC4AFGF23F5CPAPOBAPOA1C3F9ITGB3F2HRASF12COL4A2F11COL4A1CASP8LMNAF10GP1BAITGA2MAPK1COL1A1COL1A2COL3A1COL5A2GP9AGXTITGA2BLPLLCATLPALDLRLIPC
Genes (38): APP, LPL, FGA, C3, LPA, F10, LCAT, LMNA, LDLR, COL1A2, APOB, F11, HRAS, FBN1, COL3A1, COL5A2, MAPK1, AGXT, CASP8, APOA1, COL4A2, F2, COL4A1, ITGA2, APOE, GP1BA, F9, GP9, CST3, C4A, ITGA2B, CP, LIPC, F5, FGF23, ITGB3, F12, COL1A1
